Paper: PMC6620840
Source: Rummagene, which extracts columns of genes from supplementary tables. Genes are given as human symbols even where the study used another organism, and not in the table's order.

Column: MI2019-6321427.nxml--Group
Genes (6): ANGPTL8, SULT2A1, SHBG, PRL, PLOD1, BRD2
